Paper: PMC4806937
Gene lists read by software from the paper's tables and supplementary files (Rummagene). Names were converted to human gene symbols, whatever the organism studied; row order is not kept.

Column: 15-1561.nxml--Cytokine_or_chemokine
Caption: the 95% CIs of the mean levels of other patients infected with H7N9 virus (**Table 2**)  Cytokine and chemokine levels for controls compared with 2 patients with confirmed co-infection with avian influenza A(H7N9) and A(H1N1)pdm09 viruses, Taizhou Hospital, Zhejiang Province, China, January 2014*MeanG-CSFGROaIL-10IL-12p40IL-16IL-18IL-1RaIL-2RaIL-3IL-6IL-8LIFMCP-1MCP-3SDF-1aExtaxinGM-CSFIFN-γIL-12 p70IL-2IL-4IL-5MIGPDGF-bbRANTES
Genes (14): CCL2, CCL5, CCL7, CXCL1, CXCL9, IL10, IL18, IL2, IL3, IL4, IL5, IL6, IL6R, LIF
